Paper: PMC7445249
Gene lists read by software from the paper's tables and supplementary files (Rummagene). Names were converted to human gene symbols, whatever the organism studied; row order is not kept.

Column: 41389_2020_260_MOESM1_ESM.docx-3-Symbol
Caption: 1 homolog 1 was screened out as a potential candidate interacting with NRIP322,23 (Table **S1**)  Supporting information
Genes (8): ELAVL1, CFTR, DDI1, DDI2, TRIM25, PSMG2, PSMG1, KASH5
